Paper: PMC10871301
Source: Rummagene, which extracts columns of genes from supplementary tables. Genes are given as human symbols even where the study used another organism, and not in the table's order.

Column: nihpp-2024.01.31.578270v1.nxml-Table_1-Unnamed_0
Genes (24): TAOK2, DRD2, TFAP2B, SNRNP40, XYLB, LINC02210-CRHR1, CCDC136, MTCH2, KANSL1, DRC3, HMG20A, ACVR2B, ADH1C, AGBL2, C3orf62, ARHGAP27, CUL3, MAPT, TRIM27, RBM14-RBM4, WDR82, ZBTB26, SREBF2, PGAP3

Column: media-1.xlsx-S2_Lead_SNPs-Unnamed_5
Genes (788): PRDM14, AAK1, SHISA9, NSUN6, RASIP1, PPARD, ELAC2, CIRSR, TDRD9, MAPRE1, GGT7, ZDHHC8, HTRA1, IGF2BP1, RFT1, HYCC1, ADAM17, NFS1, CPEB1, MAPK8IP1, CHCHD3, EMX1, CEACAM19, SYNJ1, STK24, RNPEPL1, FBXW12, FAM177A1, C4orf33, GID4, BTN3A2, RAPSN, ENTPD4, RC3H2, CCDC192, VWC2L, CFH, NIT2, CNIH2, TEAD3, PICALM, SGIP1, PLCG1, KCNE3, MOB3B, MAPT, MAPK14, TMEM245, PACS1, NDUFAF2, UMPS, ARIH1, ZBTB37, FAM222B, PAM, TPM1, SREBF1, PKD1L3, GAK, ZDHHC5, USP24, CIB4, ATG7, CCDC158, CUEDC2, CNNM2, FURIN, LEMD2, CLRN3, ZSCAN31, PLA2G15, SP6, FANCA, ARHGAP27, NAB1, TTC33, SPECC1, FES, MCPH1, RNF135, FXR1, NSD1, LRRC3C, MS4A4A, ABHD2, RPS3, CENPM, IFT88, APBA1, RARRES2, FAM120A, CLCN3, NDUFAF8, ITGA11, BIN3, SPPL2A, ARMS2, MPC2, MS4A6E, CCRL2, APTX, ARL3, HERC1, SPRED2, USP53, USP35, NDRG4, ORC4, IQCK, HOXD10, SRBD1, PSORS1C1, SLC38A10, DPY19L3, INAVA, OSBPL6, ATF6, KMT2A, LMAN2L, SLC50A1, B9D1, RABGAP1L, OARD1, OLFM4, PI4K2B, NT5C2, CREB5, TMEM248, NUP160, TRIM33, TSNARE1, COL21A1, PPP1R10, BBS9, POU1F1, BTN2A1, NME9, COL5A2, ELL, TMCO1, PLCB4, MUC7, MS4A6A, CRKL, SUSD1, MCL1, RNF115, ERRFI1, OSTM1, CENPL, ZHX3, AMBRA1, GRIN2B, PCDH9, FRAS1, FYCO1, NUCKS1, ATF6B, EPB41L2, COL28A1, SLC39A8, PTPRB, SPTLC1, STARD13, H2AC14, ENAH, IL6R, ANKS1A, CD2AP, GLT8D1, CDH7, CCDC136, KCNG1, NECTIN2, APOE, GPNMB, PTPN3, LZTR1, TNFAIP3, CTC1, TUBGCP5, EPHX2, MED24, POC1B, OLFML3, SPINDOC, DDN, H2BC15, NARS2, ATXN2, ARB2A, MGAT4A, FOXO6, TCEANC2, RAI1, LRP2, SGSM2, ANGPT1, RAB8B, SNORC, TRRAP, BNIP3L, GNL1, GNAI3, SF3B1, ADH4, RNF103-CHMP3, LMO7, C10orf53, DMRT1, PTPN1, KIAA0319L, SNCA, KDM1B, AHNAK, YLPM1, CIMAP3, CPA5, RUNDC3B, FGD6, ZNF646, GNAL, SLC44A2, NUAK1, SCAPER, ZFAND2B, MINDY2, GCFC2, TTC12, LSP1, MASP1, PPP2R3A, IQCH, ZNF407, TSPEAR, PAK6, CCDC88B, THOC7, CCDC42, XKR6, ADAMTS8, ZNF665, ZFP64, VRK2, CASP4, VPS13C, SELPLG, ZFP69, RALGPS1, PPP4R3A, MTA3, PPP1R16B, MCM9, REST, ARHGEF28, KLHDC8B, TMEM97, CRACDL, ADAMTSL3, HCN1, UBA7, ZSCAN9, CCDC148, FAN1, MED12L, NT5DC3, SPAG16, DNMT3B, FADS2, ZMYND8, PIM3, DAG1, PIK3C2G, CALCOCO1, OR52I2, AGBL1, ADCY8, ZP1, AREL1, RFESD, LIMK2, RPS6KL1, GPR65, TRIM11, STAU1, TMEFF2, RPS6KA4, PLEK2, FAM162A, PROX2, MSI2, AKAP6, WNT3, PPP1R42, ASTN2, PAFAH1B1, SQLE, AIG1, PUS1, ZKSCAN3, STUM, CERS2, ACKR1, DIAPH3, ASAP1, BNIP1, PAX2, IP6K2, BEND4, NEU1, TMEM163, NMT1, MAIP1, IHO1, HLA-DPA1, EPB41L4A, PRNP, ERCC4, FERMT3, OSTN, MICU3, DRD2, NLRP2, PIK3C2A, MADD, TMEM132D, DMTF1, HLA-DPB1, SMG6, EIF4G3, CHRNA3, TRAF3, VAC14, GMDS, INTS7, SCAI, ARHGEF10L, LSM1, PLCH1, ABCA7, BST1, AGBL2, SERPINC1, KCTD10, CSDE1, NPRL3, RIPK2, STAG1, FBXO40, UBAP2, PPM1K, RPRD2, PRPF40A, TOP6BL, RABGAP1, CST5, SNX8, WASHC5, DGKB, DCC, DSG2, GLO1, SLC35B4, TAL1, ITGA8, ALOX15, DDB2, SS18, RANBP2, KMT5A, CUL3, DOCK7, SCFD1, TLR1, LTN1, PPP1R3B, EFCAB10, PTPRK, WDPCP, NSF, PML, CHCHD6, TMEM132B, MDGA1, PIPOX, EFR3A, NFAT5, CCDC134, HOXD3, LRP4, ZNF577, CNTN1, ZFYVE9, ARFGAP2, CAMK1D, RNF24, TMEM200A, SP4, OSBPL1A, AGFG2, TMEM106B, ANO6, ZCWPW1, SCIMP, KCNN3, SLCO1A2, CLIC5, RUNX1T1, NEIL2, SHC4, ZDHHC20, HYKK, DIPK1A, ANKRD27, PLEKHM1, NIPSNAP2, SHOX2, AP4M1, COX4I1, JKAMP, CCDC122, ZSCAN12, CCS, REEP5, MTMR12, PRR15L, GSDMB, BTN3A1, WDR7, BCKDK, KCNS1, ZKSCAN4, TAS2R5, ZBBX, SPTSSB, NPLOC4, STK36, C3orf38, TLE4, MOBP, SESTD1, CTSH, MAN2A2, HTATIP2, CR1L, MYO1H, VPS45, C9orf72, BRF1, HFE, TOP1, CEP85L, CNOT2, PRR14L, ZC3H7B, KANSL1, TRANK1, KCNMA1, MFHAS1, MAP2K5, TAF1C, NALCN, PC, PPP2R2D, M1AP, NAB2, HLA-A, PILRA, LACC1, SPEF2, LONRF1, PHRF1, XYLB, NPHP1, NEGR1, LRAT, ALG8, ZNF879, KIF6, WIPI1, TGFBR1, ZCCHC17, SCAF1, BCAM, PIGO, MAU2, TEPSIN, SLC12A9, PITPNM2, PRSS35, SPPL3, PSMC3, INIP, SEMA3A, ITIH3, ADTRP, GIGYF1, CEP41, HIP1R, LAMC2, LPIN3, ATXN7L2, ADAM19, RAD51B, CTF1, NDUFAF6, RAB1B, EFCAB8, FAM114A1, FOXO3, ZSCAN2, MAN1A2, PLAA, SGO1, NOP9, PEX6, H2BC4, PCDH7, GAB2, EFCAB13, PCED1B, ATAD2B, PTGIS, SYNPO2, CARD6, SLC17A3, MICB, KDM4C, TNXB, CR1, DLG2, CLPTM1, SLC25A12, MNT, SIGLEC15, ARAP1, HEG1, TXNRD2, PAX6, CCDC7, SUSD2, IL23R, IRF5, ZCCHC2, CLSTN3, SLC4A10, ARHGEF12, ST3GAL1, CCDC82, METTL9, BTN2A2, NDC1, PCLO, CYP2D6, STXBP5L, SPPL2C, PGM2L1, KLF6, SYN2, CAMTA1, C14orf39, INSYN1, DGKQ, TOMM40, PRPF3, BRWD1, WDR90, DGKI, NOAZFP, BAIAP2, CPS1, SLC12A5, SFI1, IKZF3, HS6ST3, PTPRF, RASSF1, PARP10, BPNT2, RFX3, PARD6G, TGFBI, C1QTNF7, NCALD, GIGYF2, AGO4, PPP1R13B, CYLD, RBM4B, EEFSEC, DPYD, MDK, SACK1E, NFATC3, GRTP1, F5, PHIP, MCCC1, DHX29, HAPSTR1, SDK2, STIP1, LTBP3, COMMD10, SQSTM1, ARMH4, SEC11A, CDC25B, MBD4, ZNF232, MARCHF2, CC2D2A, F2, ABT1, NR5A2, KAT8, TAOK2, PRRC2A, GCKR, ATG5, SYNGAP1, EPB41, REPS1, AKT3, CAMKMT, PKD1, CRB1, KIF21B, QSOX2, HLA-DMA, HRK, PBX3, ARHGAP40, ZAP70, INPP4A, PXK, TYK2, DLST, KIFBP, NCK2, CACNA1I, PKD1L2, PHF20, YWHAG, MSRA, DOP1A, COL4A3, MAP2K1, TSBP1, BRD1, COL4A4, FNIP2, MECR, PTK2B, DGKZ, MPP7, ZNF93, MEF2C, C20orf204, TRPM6, PTPN22, STX6, JAM2, DCDC1, FBLN1, SLC8A3, JAM3, SLC9B1, TYR, NCOA5, SPATA6L, VIPAS39, FBXL18, TMEM64, PKHD1, ETF1, UST, POFUT3, FGF10, BCO2, FARSB, MSH4, ZBTB7B, ZNF320, ASCC3, ASB1, GRIA1, ATXN3, HDAC5, KMT2D, TNIP1, WDFY4, LHPP, TRHDE, CHRNB4, RHBDL3, ACVR1B, CD40, ITPKB, SAMD9L, ITPR3, KDM3B, CHSY1, UBE2L3, CAMSAP2, C1orf167, TWF2, PRKRIP1, ZNF638, TBK1, RNF6, SLC25A17, GATD1, FBXL17, SULT1B1, CD47, SRPK2, TTLL1, MPHOSPH9, C11orf21, PBRM1, PCCB, PCNX4, L3MBTL2, CYCS, TTYH3, FUT6, CELF4, RNF150, UBXN4, ADH1B, MCUB, TMEM268, SARM1, FCF1, MEIS1, MEGF10, BCL9, COG5, DCAF5, SLCO6A1, ALDH4A1, POLG, GALNT10, RBM6, MAP4K4, TRIM31, POLR1H, GABBR1, AGK, STX1B, SPATA7, ESR2, IMMP2L, CARMIL1, STAG3, ERI1, SCN1A, LINC02210-CRHR1, CLTA, PLEKHG1, AFG2A, TRPT1, ACTN3, ANKRD10, HERC2, MMAA, HLA-B, TMEM219, STK4, GSDME, IL18R1, SEPTIN14, COL11A1, NCAN, SEPTIN3, PRMT3, CYP17A1, DENND1B, EFEMP1, ITIH1, ERAP1, LETM2, PCNX3, HLA-DRA, CEP131, RIT1, ACVR2A

Column: media-1.xlsx-S6_sgRNA_Target_Seq-Supplementary_Table_6_A_list_of_target_sequences_used_for_gene_inhibition_in_Perturb-seq
Genes (53): STAT6, DPH1, USP26, FUT4, ZNF490, MAPT, RAB1A, ADH1C, TBC1D5, TRIM51, IL26, ZNF641, C3orf62, ARHGAP27, SNRNP40, DRC1, LGALS13, ST3GAL5, IL31, AGBL2, SYVN1, CUL3, SEL1L, ZBTB26, NSUN4, KANSL1, ST3GAL4, SRRM2, INPP4A, PTK2B, TAOK2, PRSS33, ACVR2B, ZDHHC24, INO80E, RBM14, TAS2R50, IFNA14, HMG20A, CCDC136, ELOVL7, PLEKHM1, OR4D10, DRD2, DPH2, CCDC134, ADH4, CHRNA6, XYLB, PGAP3, CNNM3, DRC3, COA5

Column: media-1.xlsx-S7_Perturbed_DEGs-Supplementary_Table_7_Numbers_of_differentially_expressed_genes_DEGs_after_knocking_down_each_target_gene_using_CRISPRi
Genes (7): CUL3, TAOK2, RBM14, INO80E, SNRNP40, KANSL1, PLEKHM1

Column: media-1.xlsx-S9_Stratification-Unnamed_2
Genes (31): HMG20A, C3orf62, RBM14-RBM4, XYLB, PGAP3, CHADL, CUL3, ZBTB26, SREBF2, KANSL1, PTK2B, TAOK2, LINC02210-CRHR1, ARHGAP27, CCDC136, DRC3, MAPT, ACVR2B, ADH1C, AGBL2, TRIM27, WDR82, INPP4A, COA5, DRD2, TFAP2B, ADH4, SNRNP40, STAT6, INO80E, MTCH2
